Source: Rummagene, which extracts columns of genes from supplementary tables. Genes are given as human symbols even where the study used another organism, and not in the table's order.

Genes (19): STAT1, IL10RB, NOD2, CDH1, ITGB5, GHR, MED28, SCD, CXCR2, IBSP, LEP, ODC1, NOS2, IGF2, CCL2, PRNP, PSAP, PRL, CD14
Column: 11033_2012_2161_MOESM1_ESM.docx-0-gene_name
Caption: Supplementary material 1 (DOCX 29 kb)

Paper: PMC3538019
